Paper: PMC10969977
Source: Rummagene, which extracts columns of genes from supplementary tables. Genes are given as human symbols even where the study used another organism, and not in the table's order.

Column: ijms-25-03096.nxml-Table_1-Human_Gene_Stable_ID; ijms-25-03096.nxml-Table_1-Gene_Names
Genes (27): P4HA2 SDC4 ENO2 ALDOC KDM4B ANKRD37 CDKN2D FLNB TMEM37 HMOX1 ACAA1 ISG20 ESRRA NHSL3 VWA1 TSPO TRAPPC6A SELENBP1 CACFD1 PFKL SLC25A34 BOK UQCC5 APLN NUDT16L1 BNIP3 SEMA4F

Column: ijms-25-03096.nxml-Table_2-Gene_Names
Genes (6): MT-ND2 SMN1 MT-ATP8 ZFP37 HMGN5 SMN2
